Paper: PMC2987542
Gene lists read by software from the paper's tables and supplementary files (Rummagene). Names were converted to human gene symbols, whatever the organism studied; row order is not kept.

Column: v1.xml-Table_1-Gene_Symbol
Genes (6): CRHR1 UCN CRHBP TPH2 UCN3 UCN2
